Source: Rummagene, which extracts columns of genes from supplementary tables. Genes are given as human symbols even where the study used another organism, and not in the table's order.

Genes (5): C12orf57, C4A, C6, C7, C9
Column: mmc1.docx-0-Carbon_Chain_Length
Caption: Multimedia component 1

Paper: PMC9747685
